Paper: PMC7616765
Gene lists read by software from the paper's tables and supplementary files (Rummagene). Names were converted to human gene symbols, whatever the organism studied; row order is not kept.

Column: EMS198548-supplement-Data_S2.xlsx-3_DEG_2D_and_3D-D3_Up_in_2D
Genes (328): UBE2S RPL39 EBNA1BP2 RPL27 NDUFB4 MRPL51 NPM1 ADH5 CAV1 MRPL15 RPL6 RPS10 UQCRH RPS2 ATP5F1D RPL3 SKP1 RPS19 RPS4X RPL4 TOP2A RPL14 RPS6 G6PD BCCIP ATP5MF RPL26 PRDX6 EEF1B2 UBE2C BIRC5 ATP5PO RPS25 RAMAC RPL29 CHCHD10 SLC25A5 ST13 ERH PSMA1 PSMB6 HMMR ATP5MC3 RPS27A TOMM7 PLAAT4 PFN1 GADD45GIP1 HINT1 HSPD1 RPL32 METAP2 EIF3F PSMB2 ITPRID2 PSMA7 SUMO2 TXN PGAM1 ATP5PF PTGES3 TLE5 TKT PSMB3 GNG11 LY6E BLVRB SNRPD2 VDAC1 RPL7 EEF2 STMN1 NDUFS6 RPL31 RBIS RPLP2 CACYBP TPM2 DSTN ZNRD2 PTTG1 TK1 CYCS TMEM14C SH3BGRL3 FDPS RPL13A RPL10A RPL37 SUGT1 RPS12 UBE2I EIF6 MICOS10 RPL34 CCT6A RPS13 UCHL1 UQCRQ HSP90AB1 RPL37A RPL7A CIAO2A ATP5MG RPS7 CFL1 CES1 RPL24 COX7C TUBB SNRPF ID1 PTP4A1 TNFRSF11B PSMA5 CKS2 TPT1 COA6 CCT8 RPS14 AKR1B10 JPT1 NDUFB10 CCT3 PSMB1 ANXA1 GSTO1 TMEM14B NUDC CENPW UBB RPS24 PDCD5 TSLIG1 RPS5 RPS28 PCLAF RO60 UBE2L3 SNRPG EIF2S2 YWHAE CZIB AKR1B1 OAZ1 DYNLRB1 H2AC20 RPL9 NUCKS1 RPS27 CCNB1 SNU13 CBX3 LSM5 AKR1C2 YBX1 NHP2 GCLM SQSTM1 CDC20 AKR1C1 HJURP RPL27A HMGB1 RPL21 LSM3 PRDX1 FAM174C TBCA ID3 PHB1 UBL5 AOPEP CALM2 RPL30 RPLP0 RPS15 COX8A PSMB7 RPL36 CIAO2B SOD1 ANTKMT NACA CKS1B RPL11 HMGN1 GET3 RPL35 ATP5MK PCNA HMGB3 COX5B PPP1R14B ATP5PB CDKN3 CCT4 RPL12 FTL ACAT2 RPL5 SNRPE BANF1 MDH2 HMGB2 COX6B1 C1QBP RPL38 HSPE1 ELOB RPS8 TPX2 RPS26 NSA2 SEM1 MRPS6 NCBP2AS2 UQCR10 UQCRB SET SLC25A3 CCT5 CHCHD2 NASP PPIA RPS18 UBE2T COX7B HSP90AA1 HNRNPA3 RPS16 EIF3I SNRPB SEPTIN10 BTF3 MZT2B SSB COXFA4 RPS20 ELOC PEG10 RPS23 RPL22 HNRNPAB GPX4 TUBA1C EIF3E METRN NDUFS8 DBI XRCC6 SNRPD3 PARK7 COX7A2 FKBP4 PTGR1 COX6C RPL35A LDHB TMA7 AKR1C3 RPL41 RPS11 RACK1 SERBP1 ATP5F1B RPS15A LGALS1 ATP5PD PSMD8 RESF1 NME1 ANP32B EEF1A1 ATOX1 POLR2L TUBB4B RPS3A RPL15 SSBP1 H2AZ1 SNRPD1 CYC1 HSPB1 MTLN RPL23A HNRNPA2B1 EIF5A AURKA GINS2 RPL28 RBX1 SRI CYB5A NDUFA6 PSMA4 YWHAQ PRELID1 CMBL RPL23 RPS3 SEPTIN11 GAPDH PLAAT3 HNRNPA1 RPSA RAN NDUFS5 TALDO1 CCT7 NDUFA2 NQO1 ATP5MC1 RPL19 FKBP2 EIF3K SEPTIN7 RANBP1 TXNRD1 MICOS13 DRAP1 NUCLEOLIN TM4SF1 TUBA1B ALDH3A1 SLIRP MDH1 NNMT

Column: EMS198548-supplement-Data_S2.xlsx-3_DEG_2D_and_3D-D3_Up_in_3D
Genes (1153): ANKRD44 NENF NPAS3 MEF2A MANF FARP2 GSK3B NEDD9 CTSZ CAMKMT GNAQ SNX13 ACTR2 PAPSS2 TMTC2 AKAP9 FBXO11 AMBRA1 SUCLG2 VSIG4 ECE1 CENPP RBMS3 ATXN1 MOB3A THEMIS2 MT-ND4L EPHA4 ARFGEF2 GOLGB1 ASB3 NCOA1 GNB1 LGALS9 MPZL1 AAK1 DYSF TBC1D5 TAB2 NCF1 SLC2A13 BAZ2B TSC22D2 MALT1 MARCHF6 TRIM44 VPS13B FBXW7 JUN ERBIN TNIP1 TMEM243 KAT6A SLC44A1 POGLUT3 TRIP11 FBXL20 WDPCP GATAD2B FYN CAST RAI14 REV3L RAPGEF6 RPS6KC1 ZNF366 SEPTIN10 DDX17 KIF13A FBXL17 IFIT2 ITSN2 UBAC2 TENM3 STAG1 ZNF608 ACTN4 TPMT PWWP2A MGAT5 SNTB1 TAOK1 SEPTIN7 SEPTIN2 WFDC3 FRY CBLB ARHGAP31 ITPR2 LGALS3 EXOC6 PPT1 STIM2 ANKRD11 PPM1L TIMP1 ASH1L SLC39A11 FAM168A AKAP13 CLSTN2 VTI1A FMN1 LRP1 ZNF652 AFF4 GCC2 MAP3K13 SLC31A1 NME2 FUT8 ADAMTS9 EHBP1 TEAD1 FAM13A NIBAN1 ARPIN SEC24A DNAJC3 PLEKHO1 LOX KDM3A MYO9A IFITM2 POGZ ITGB8 VAV3 RBMS1 SLC23A2 EP300 HLA-DPB1 CADPS2 CEBPD ARLN DIPK1A ARID1B LASP1 PIK3R3 ABL2 ACTB FGD4 CIAO2A PHKB THRB C1orf54 HDAC9 ATP11B NAAA TET3 AHR PTPRK QKI COPA PSMB10 SCFD1 LY96 KCNJ2 RAB31 RELCH PRDX2 WFDC10B BRWD3 FNIP2 SLC8A1 CTNND1 PRKCE CST3 SEPTIN11 USP53 OXSR1 TRRAP SSBP2 SDF2L1 STK38 PTPN13 ANTKMT BMPR2 WDFY2 EGFR MYH9 IFI30 EVI5 MT-ND1 PRKAR2B GRIK4 PAM DBNDD2 HIPK3 IL10RB PHTF2 SAMD12 HLA-DPA1 GFPT1 MRTFB RPN1 TNFSF10 ARPC1B SLC7A11 FBXL7 CSNK1G1 PKN2 GLCE ROBO1 RNF24 MED13L NAGA USP25 GPATCH8 LST1 IBTK PPCDC RESF1 PARP14 CSTPP1 CD47 SIL1 ARSB PFKFB4 LGMN OSBPL3 NRN1 ZEB1 ZBTB20 SSR4 HPS5 NAV1 PSTPIP2 SLC9A7 SH3BGRL SLFN5 TIPARP SLC41A2 TBC1D22A ZNF638 PPP3CA EDIL3 HSPA5 IFNAR1 STAT3 SPRED1 APLP2 ROCK2 KLF12 CD59 PDIA6 EHD4 PRELID2 MT-ND4 SLC25A24 MCL1 FGGY TMSB4X CLEC12A KDM2A REEP3 WASHC2A UBR3 USP9Y LNPEP PDS5B PAK3 CRIM1 ENOX1 AUTS2 ARID1A PLAAT3 BTAF1 SND1 GSN CADM1 SMURF1 BACC1 NEDD4L RBM39 DNAAF9 MKLN1 RASA1 SPECC1L DIAPH2 C1orf21 TTC17 BNIP3 KIF1B XAF1 CLEC9A CTSL CCDC91 AVL9 MYL6 OS9 ARHGAP5 BSCL2 TCF4 KIF16B MAML2 LPP CEP112 MCOLN2 TBL1X PCNX1 DOCK1 AFTPH PPP6R2 ANO6 CDK2AP1 PIP5K1A MICOS10 IFNGR1 LDLRAD4 TNRC18 TBL1XR1 VMP1 ZMYND8 CBL SMIM14 CLEC7A NIPBL SOS1 CCPG1 RAB7A FOXP1 AP3S2 POLD4 UCP2 MYOF NOTCH2 IL13RA1 SMC5 SPCS2 ZNRD2 SELENOH MAP2K6 NPC2 KRIT1 HIPK2 RAD50 CTNNB1 DLG1 SLPI BACH1 MRC2 IGFBP3 ITPRID2 MSN PHF21A RBPJ DGKH NEK10 PUM1 RBMS2 ARHGAP35 RYBP LPAR6 ERO1A JAK1 ATR DENND4A MT-ND5 TRPM7 PPP6R3 CPNE3 CANX RFX7 UTY USO1 RAB6A PACSIN2 CD2AP SFT2D2 SPIDR CLEC2B DNMBP HLA-DMB FCHSD2 INPP4B CDKAL1 MYO9B DNAJC5 TGFBR2 ISG20 SIPA1L1 XRN1 SEMA4B MTMR10 CREBBP CDC42BPA PCCA FCGRT BPTF PJA2 OPHN1 HELZ PIAS1 TOMM6 PUM2 PNRC1 APC KRTCAP2 HIVEP3 PTK2 EML4 PTPRJ PTPRM TRERF1 SLC6A8 ADAM17 C1QA CRELD2 SMURF2 HLA-DQB1 LPAR1 DENND4C MAP3K2 TENT2 IMMP2L NR6A1 FMNL2 ARIH1 MT-ND3 TGFBI GBE1 PLAC8 SPG11 PRKACB ZFAND3 MT-ND6 RC3H1 AOPEP PIAS2 WDFY4 PLEKHA2 HLA-DRB1 ETV6 THBS1 FN1 FGD2 PBRM1 NDUFA13 CRYBG3 CCND1 VAC14 PSMA6 JMJD1C BABAM2 FGD6 HNRNPLL CUX1 BIRC3 SLAMF9 RPN2 TPST1 PDE8A TM9SF2 GBF1 P4HB METTL15 TBXAS1 TASOR2 PPP1R12A SLC9A9 BCL2 ITFG1 NEK7 FLI1 ESYT2 TMTC1 CIAO2B GABARAP MAP3K14 MT-ND2 RABGAP1L MYO1F MICOS13 ATAD2B CYP51A1 TNRC6B DNAJC10 CACNA1C FOSB WWTR1 JAK2 LYPLAL1 LDLRAD3 TRIB1 ADM ELF2 MAP4K3 BRAF VPS13C CDH13 SDK1 CD68 GRN CHD9 NSMCE2 LATS2 FILIP1L DCAF6 KTN1 KDM7A UGGT2 SLC33A1 NUMB PDGFD EXOC6B FAM117B POU2F1 DOCK11 KMT2A POLR2J3 DENND5A EIF4A1 LNPK SLC38A2 RUNX1 USP47 FOXJ3 FRYL CP C1QC DIS3L2 SSR1 HLA-DMA PRAG1 LRRK1 PTTG1IP PIK3CB NHSL1 TRPC4AP TUBB3 DIP2B IGFBP7 ARHGAP17 RBM47 HLA-A SLAMF8 FLNB RAB29 PITPNC1 CTTNBP2NL DDX39B ADAM19 RAPGEF2 PDLIM5 HLA-E WAC UBR1 SGK1 SLCO3A1 PRR14L TXNIP DSE PREX1 ORAI3 C1QB LONRF1 AHNAK RBM27 MAGT1 EXT1 MACF1 MAGI3 ZNFX1 PROS1 PTPRA CHST11 CAMK1D BAMBI ZFHX3 LARGE1 YAP1 BCL6 PLPP1 CCNL1 XRRA1 HDAC8 MON2 IRF8 LMAN1 ST3GAL3 KLF6 TNRC6A TRAK1 LIPA HLA-F R3HDM1 MIF ZNF148 RGL1 KDM4B GLIS3 DCLK2 RBIS PTPRG HMGCS1 RAB32 LUC7L2 CDK19 RIN2 SIK3 RCOR1 MBD5 JUNB CLASP1 CDK13 TNFAIP3 EPS15 AP1S2 COL5A1 DENND1A ATP6V1A AFF1 FRMD4A SP100 NCBP2AS2 TXNDC5 NRIP1 NFKB1 PHC3 PARP4 LRBA RPTOR AGGF1 YEATS2 SELENOS FNBP1 ITPR1 P3H2 DENND5B HERC4 IFNGR2 UTRN MESD ARRB1 BMPR1A ERP44 CDK6 EEF1G RPL17 BTG1 SEPTIN6 PPIB TPM4 HS6ST3 BTBD9 RUNX2 ABL1 EGLN1 NR3C1 HILPDA SEPTIN9 RASAL2 PHACTR4 SLC6A6 APP TMEM165 ZCCHC7 PHIP SETX NCOA3 PYCARD UBE2V1 TRAM1 WNK1 LMBR1 TNFSF13B COG5 TSHZ3 IER2 ENHO DUSP10 AIF1 HLA-C RHOQ TMEM87A NCOA6 BBX RRBP1 ZFAND5 TIAM1 STK17B BCAT1 RBM4 SOBP C18orf32 CEP350 DPYSL2 STX16 AP3B1 ALCAM NFAT5 SSH2 TANC2 VPS53 ARHGAP32 ERC1 CLASP2 PDSS2 ATG7 PHYKPL VCAM1 BCAS3 VOPP1 MAN1A2 MRPL38 RICTOR PDS5A KMT2E SAMD9L NBAS ARB2A RFX3 SLC2A1 LMCD1 ASAP1 INVS LRRFIP1 TLE5 PPFIBP1 SETD5 ANKHD1 CMIP RNF13 HERC1 PRCP SCMH1 DYM KDM3B SEC24D ZNF106 EFHD2 CCDC88A ABCC4 SPATS2 AHCYL2 PREX2 HM13 PIK3C2A RO60 AHI1 NDRG1 SLC46A3 SMG6 CHD2 CD302 ERAP1 WWOX MBNL2 NFKBIZ TGFB1 CIITA FARS2 ZNF609 HEXA RNF213 C1R ERN1 TET2 XKR6 XPO1 TLK1 SIK2 ITM2B SMCHD1 SPOPL MTDH NFE2L2 ATP2B1 SETD2 CDC73 MT-ATP6 TMEM59 UBASH3B SEC61A1 DUSP1 RBM6 DPYD ATRX ID2 NUPR1 FTO CYRIB INPP5F RERE RNF38 OSMR SULF2 RGS10 SCO2 B4GALT5 DIPK2A UBE2R2 ADSL FEM1C SINHCAF LARP4B LAPTM5 MAP3K5 PPP1R15A NGLY1 CCR1 FKBP15 ARMH3 NCOA2 KCTD12 ARID4B KLHL5 UVRAG CBFA2T2 FPR1 ZNF292 ANKRD37 HLA-DRA RAB30 PHC2 PLAAT4 CSF2RA COX16 TLN1 MT-ATP8 MYO1E PSMB9 HIP1 SARNP PACS1 PALM2AKAP2 TRIM22 IQGAP1 IL12B SLAMF7 ARHGDIB PLOD2 PRKCA ACER3 HS2ST1 GLG1 KIAA1217 NFE2L3 GPD2 OGA NEGR1 ARPC2 RPS17 SENP6 NPEPPS STK3 PLOD1 ARFGEF1 PON2 PGK1 SEL1L FLNA ZNF385B B2M RAD51B SMYD3 FBXO42 STK4 CBFB MPEG1 CEP128 BICC1 TMT1A PTBP2 DOCK7 PHLPP1 IFI27 DENND1B MT-CO3 ZSWIM6 ATP1B1 UBR5 CXCL8 VPS13D KDM4C P2RY6 SOD2 KRT14 ACTG1 ATP1A1 MX2 CTNNA1 RTN4 ST3GAL1 P4HA1 KDM5A RYK ROCK1 FAM162A PHACTR2 LRCH3 IPMK PIK3CA DNASE1L3 VCL TTC3 MED13 CLYBL PSD3 WDR44 WSB1 CAPZB RAP1A ITCH CCNY GNG2 SLC2A3 USP32 HIVEP2 ELF1 LPGAT1 MT-CO2 GOLGA4 MT-CO1 KAT6B TRIP12 ARMC9 DNAJB11 DOCK5 ERAP2 CTSS BMERB1 FNIP1 IRF7 MRTFA RANBP2 STX12 DYRK1A N4BP2L2 SLC4A7 INPP4A ZNF710 PLEK LCOR TMEM131 PTPN12 INSIG2 COTL1 PEAK1 KDM1B WWP2 IDO1 PIBF1 GPCPD1 SP110 DAPK1 TANC1 ATRN ASCC3 SH3KBP1 EYA4 RBPMS CCL13 EXOC4 PTEN IGF1R SREBF2 CAMK2D MEIS2 AGAP1 DAPK2 EGLN3 FKBP14 RAB5A SCML1 ZNF462 SEMA3C GOLM2 SCAF8 CYP26B1 JAZF1 FBXW11 GPI ZC3H12C WDFY3 DST ACP3 ECPAS ANKRD17 ARHGEF12 FAM174C TNFRSF21 COP1 TNFAIP8 PMAIP1 SUCO MMP24OS SCAPER SLC25A13 EIF4G3 USP37 RNASEK AGPAT3 NDUFA7 FNDC3A FAM13B SEC31A ACAP2 TMBIM4 LCP2 TXNDC16 ATP6V0C PDIA3 IFNAR2 CAMSAP2 MYCBP2 ACSL3 C1S PTPN2 MLEC CZIB RPL36A MARCKS FER ERRFI1 IL6ST SLA TMEM45A RALGAPA2 GK BNIP3L ANKUB1 HLA-B EFNA5 JARID2 TRA2A RABGEF1 ATXN7L1 RB1 EGR1 SAMD9 PICALM SENP5 LYZ HERPUD1 NRP1 LIMD1 SRPK2 CERT1 PDIA4 RREB1 TRIO NF1 PTPRE NREP TTC39C AKAP11 ANO10 SRRM2 MDM2 PSEN1 NRG1 ANTXR1 SRGAP1 MTFP1 SMG1 FOS KANSL1 CD74 SAMHD1 FBXO34 TM9SF3 ANTXR2 IL1RAPL1 CD99 CHST15 ZMYM4 SERINC5 SEC63 ARL15 LIMCH1 BIRC6 MT-CYB TSPAN3 TENT5A NRXN3 IGF2BP2 PLEKHA5 NHS HLA-DQA1 NT5C2 SHTN1 FNDC3B ZNF407 PSAP IGFBP6 F11R PBX3 C1RL TCF12 TRAPPC5 ANKIB1 WARS1 KMT2C PTPN4 SBF2 CELF1 SPPL3 RNF169 MRPS24 LYN PARD3 CSTB SUSD6 ANKRD13C CDH11 GATAD1 USP34 PAN3 WNT5A CTTNBP2 ANKRD12 GNG10 SUMF1 MXI1 LRRFIP2 RLF GNB4 WBP1 HYOU1 EFCAB14 TNS3 CPQ IGF2R RSF1 AKT3 ADAR DOCK10 RNF111 BOD1L1 TRIM36 TAPBP HSP90B1 ILRUN ZFR DEGS1 ZFP91 TGFB2 STAT1 RNF217 UST PPP3R1 KIAA0319L MACO1 SGK3 MBNL1 ZNF672 CDC42SE2 ZNF516 TRAPPC9 KCNE4 IFI16 ZNF644

Column: EMS198548-supplement-Data_S2.xlsx-3_DEG_2D_and_3D-D7_Up_in_2D
Genes (493): S100A16 LDHB ETFB TRAPPC1 PARK7 GDF15 GHITM TMED9 H3-3A SLPI NASP PSMB7 SOD1 PSMC2 PIN1 LAMTOR1 MRPL57 DAD1 BSCL2 EIF4A1 NME2 BTF3 DYNLT1 SEC61B PDAP1 DUT NMI RPA3 RNF114 NEU1 REXO2 ZNRD2 CLU BOLA3 UCHL1 SFRP1 SQSTM1 EMP3 CDKN3 SPCS1 TPT1 UBE2L6 PSMC4 CTSC ENY2 TALDO1 BATF3 CTSD COX5A MRPL51 NAAA PSMA2 RAB32 RTRAF TMEM70 ID3 ECHS1 MRPL11 KRT14 NOL7 HSBP1 TRIP6 CREB3 VCAM1 TNNT1 TOMM5 C1QBP SUPT4H1 SET MDH2 COX7A2 MRPL47 NIFK PSMC3 RAD51C TPRKB COX5B RPL30 GNG11 ERH GNG10 CUTA SLC25A11 CCND3 MT2A IGFBP2 LAP3 EIF3G TMEM158 CENPX NDUFB3 RHOC BRI3 SLC25A5 IGFBP4 SNRPD1 PHLDA2 CCL13 PLP2 PPM1G CKLF PPA1 ARPC1B TMEM14C MRPL41 RER1 SERP1 CMBL SDCBP NAA38 KDELR2 DNAJB11 UQCR10 DCTPP1 CALD1 PSMB1 MRPS16 OAZ1 NDUFC2 RPS19 RPL18A TUBB4B LAMTOR2 GCLM TYMS TUFM MRPL17 AURKAIP1 TUBB UBE2M BUD31 COPS6 PRDX1 PTTG1 DYNLL1 HSP90AB1 NAA20 HAX1 RPS23 GSTM3 ATP6V1G1 PRDX6 UFD1 UQCRH ISG20 NEDD8 LAYN HMGN2 MRPL18 CACYBP AKR1A1 MRPL22 ELAPOR1 BST2 SRP19 NDUFA6 SKP1 SH3BGRL3 RAB5IF PTGR1 ATP5PO YIF1A TMEM208 NQO1 NOP10 RANBP1 MYL12B CNPY2 IFITM2 IFI44L CCT6A COPE MCFD2 PSMD8 RAB5C YBX1 ATP5MC1 PHGDH CENPW COX6C UBC SPCS2 HMGB2 SDF2L1 RDH10 RPL26L1 UQCRQ POLR2K EIF5A SRA1 C12orf57 RHOBTB3 MRPS15 COXFA4 GTF2A2 CYB5A EIF4EBP1 NDUFAF3 GADD45GIP1 MYDGF RPL15 CCL8 MED8 PFDN2 ISOC2 LRRC75A CORO1B PSMA5 SP110 HINT2 IRF8 TNFSF10 EIF5 SSB ARF4 PSMC5 NDUFB7 EBNA1BP2 GLA LSM10 TMEM230 DBI UBB FTL CLTA HMOX1 DDOST COL8A1 RRP7A TMEM205 PLAAT4 JTB RPL28 DNAJA1 CENPN CCT3 GCLC UROD ATP5F1C LAPTM4A TMEM59 LRRC59 IFIT2 RPS19BP1 ATP6V0E1 HSP90AA1 CCT8 SNU13 RNF181 EDF1 UBXN1 TMEM167A NME1 TMEM54 PSMA4 MRPL36 ELOC PCLAF RPL36AL JPT1 PSMD7 NDUFS7 HSPD1 RNH1 SAP18 POLR2J HDDC2 SNF8 TSPO SNRPB2 SNX2 C12orf75 PSMB8 CD68 MTX1 TUBA1C LAMTOR5 NDUFA12 MRPL21 M6PR TAF10 SEC11A GSTK1 ATP5MC3 TKT ADISSP GGCT TUBA1B CKS1B ANAPC11 NHP2 PSMD4 RPL29 VDAC2 EMC7 RPL14 RBM8A SSR4 STMN1 ATP5F1B GSTP1 AKR1C2 PSMB6 PRELID1 GLRX PMM1 PSMA3 TSEN34 CCPG1 SSBP1 VPS29 SUMO2 AAMDC ATP5MK UBE2C SNRPB DRAP1 PCNA NUDC DCXR MSRB1 TXNDC17 HADHA VAMP5 C1orf122 KRT18 RPSA COX6A1 LSM5 COX8A PSMA7 CHCHD2 UQCC2 THY1 NACA ATP5IF1 APOBEC3G KCNE4 NDUFA2 PLAC8 LSM4 ISG15 PLAAT3 PHLDA1 NDUFAB1 CLIC1 PSMD2 PNKD CDC20 PHB1 SRGN NDUFS5 UBE2L3 ATG3 UBE2T EEF1A1 PRDX5 ATOX1 IDH1 RPS4X FAM111A DDIT3 ARL6IP4 C1orf54 FOLR3 NDUFS8 LSM3 MRPS18C TMSB4X MPLKIP MRPS34 AP2M1 TMEM14B GNG5 SLC3A2 B2M YWHAB KRT10 DCTN3 MT-CO2 BLVRB PSMB5 SRP14 PDCD5 GSTO1 RAB13 HMGB1 TK1 IRF7 EIF4A3 UBE2A MPC2 CALR FCGRT EEF1B2 UBE2E3 S100A11 MRPL13 PRR13 BET1 NAA10 EIF1 ATP5MF MRPL40 NDUFB4 NUDT1 GABARAPL2 AP2S1 REEP5 H2AZ1 IFIT1 DTYMK FXYD5 POMP ATP6V0B NPC2 IFI35 RPS5 MDH1 CSNK2B CCT5 DESI1 MGST3 IFI6 IFI27 GADD45A RABAC1 ATP5PF CHCHD10 NPM1 CYC1 IFITM3 CYCS NDUFA13 ARPC1A MAP1LC3B FTH1 NDUFS3 TPM2 MRPL20 SPI1 EIF6 RACK1 C1orf56 C1R CNIH4 BEX3 COA6 PPP1R14B RNASEK PSMB2 SKA2 PSMB3 IGFBP5 GABARAP MESD TMEM106C CD63 UBE2S TXN TOP2A MTCH1 MLLT11 FST ELOB COX7B SSR3 PA2G4 CD2BP2 CCL2 NDUFB10 MPG PSME2 LY6E EID1 CIAO2B HSPE1 CENPM MEA1 ARPC5L HNRNPAB CCT7 EIF3K RPS17 EPHX1 MRPL52 RPL12 ATP6V1F RAD23A TCEAL9 VDAC3 ADRM1 NDUFA7

Column: EMS198548-supplement-Data_S2.xlsx-3_DEG_2D_and_3D-D7_Up_in_3D
Genes (626): IQGAP2 ANKHD1 ARMH3 NEGR1 BBX PATJ PTPRA AFG1L PRKCE FN1 SLAMF9 LDLRAD3 KANSL1 MAP4K4 GBE1 ITPR2 WWOX DLG1 SLC2A1 PTPRE CBFA2T2 ARRB1 CADPS VPS13B GLG1 MAPK1 YEATS2 RBM6 INPP5D TOX ENO4 KIAA1217 ITPRID2 CBL NSMCE2 RB1 DENND5A SLC6A8 ITCH CDH11 ZNF654 ANKRD17 P3H2 HLA-DPB1 EYA4 DIS3L2 HELZ PABPC1 RNF169 CLEC9A ANKUB1 EFNA5 LDLRAD4 PLEKHA2 DYSF EVI5 BCL6 WSB1 B4GALT5 PFKFB4 FBXL7 ULK4 TRERF1 RFTN1 ZMYM2 TTC17 CADM1 ERC1 SRGAP1 PSEN1 KDM2A FBXO42 TMTC2 DARS1 PKD2 NAV1 MBD5 TMEM91 PHYKPL SLCO3A1 CELF1 CDC42BPA RASA1 PUM2 PDSS2 TRPC4AP TNRC18 KDM7A IGF2BP3 TET2 ANK3 MARCHF1 QKI NF1 PRKD3 FAM13B CLASP2 LONRF1 TENT5A DCAF6 GRIK4 NRIP1 SND1 CAMK1D PPP6R2 EP300 MACF1 ACAP2 MT-ATP6 TIAM1 THADA RCOR1 RNF217 MT-ND1 SIK2 ZFYVE16 XRCC4 EXOC6B RLF OGA BMPR2 TSC22D2 FBXO34 INPP5F CCDC88A FOXP1 DPYSL2 ESYT2 CDK13 PTPN12 PTPRM JARID2 FMN2 CCNY SLC2A13 MAP4K3 CHD6 OXSR1 MEF2A KDM3B PRR14L MT-ND5 NCOA1 GBF1 PHF21A POU2F1 NCKAP1 HILPDA BMPER RERE IQGAP1 MDM2 TRIP12 RBPJ CRYBG3 EIF4G3 JMJD1C FBXL20 STK3 SP3 RAB5A SMURF1 EXT1 LDHA DOCK10 AUTS2 TNFAIP3 MCOLN2 TLK1 TBC1D22A DOCK5 VPS13D SSBP2 SLC4A7 MYO1F CEP112 AAK1 FNIP2 P2RY14 PRELID2 TNRC6B UBR5 WWP2 MRTFA ATM OSBPL5 FBXW7 ATXN1 FBXL17 CHD7 R3HDM1 HLA-DRA SIK3 ECPAS BTAF1 RBMS2 FAM13A AHI1 ARHGAP28 FLNB SGK3 TBXAS1 ADCY7 IVNS1ABP ARL15 SLC8A1 AGAP1 GPI MPEG1 HLA-DPA1 HTT ARIH1 PTPRG PTPN4 EGLN1 DDX17 MAP2K4 ANKIB1 PIAS1 RAI14 BIRC3 MYO3B MEIS2 RABGAP1L FAM168A WFDC10B TACR1 PPM1L TMEM45A NEK7 SLC30A10 HDAC4 KMT2E CTNNA1 ZNF292 PHLPP1 NBAS SLC60A2 WDR44 TRIO CIITA MT-ND4 ZNF638 SCAF8 EHMT1 HK2 ARFGEF1 NR6A1 GNB1 SERINC5 ARHGEF7 HIP1 MTHFD1L SLAMF8 RICTOR IGF2BP2 DYRK1A HS2ST1 PACS1 FGD2 STAG1 CNOT1 RAB20 USP32 FOXO3 KMT2C PIBF1 GLIS3 ARHGAP22 PITPNC1 AFF4 PREX2 CCNL1 IMMP2L IL1RAP CLYBL ZBTB20 UBE2Z FGD4 SLC2A3 MTCL1 FARS2 CDC42SE2 PALM2AKAP2 PDLIM5 ACER3 ZFAND3 SLC25A13 MT-ND3 BABAM2 RAB7A HIPK2 CD226 ITPR1 LRCH1 PARD3 FRY TCF12 BIRC6 PIK3CB PREX1 ERRFI1 ANKRD44 COG5 PAK3 ITSN2 CDK19 MT-ND2 KDM3A RTN4 ERO1A SOS1 NEDD9 RNF38 FOS VAC14 MT-CYB RAB6A ZMYND8 IPMK SNX13 SEMA4B HLA-DQA1 BRAF HDAC9 BTBD9 EGLN3 SPRED1 RFX3 TRA2A NRXN3 RAPGEF6 AK4 EML4 LARGE1 TBC1D5 LPP FTO WNK1 NFKB1 ADM SNX9 PKN2 PFKL FRMD4A ST3GAL3 TRIM44 YAP1 HDAC8 FMNL2 CSF2RA RNF24 CYP26B1 PBX3 SMAD6 TRAPPC9 ALCAM GSK3B BICD1 USP25 PUM1 TANC2 IGFBP3 CBFB ZCCHC7 PPP6R3 SBF2 IGF1R CREBBP JAK2 ELF2 FCHSD2 ADAM19 NCOA2 PTTG1IP CHD9 KDM4B PPP1R1C CCDC91 CASK IL12B SDK1 AKAP10 TBC1D14 DST FAM117B PRKAR2B PCCA CPVL SPG11 ASH1L FER PLXDC2 SREBF2 ERBIN HERC1 RYBP EXOC4 DCLK2 OSBPL3 LRBA ETV6 BACH1 RNF111 TMEM131 TSHZ3 PRAG1 PACSIN2 BNIP3 LCOR RUNX1 PTPRK SPIDR UBAC2 XPO1 NEDD4L HLA-DQB1 SRPK2 PPT1 MRC2 UBE2R2 LARP4B ABL1 NR3C1 CP GAREM1 FNDC3B CD2AP BACE2 ELF1 CST3 LOX AVL9 NFAT5 TAB2 VTI1A BPTF ATAD2B ARID1B ID2 FUT8 TXNDC16 MOB3A DAPK2 DYNC2I1 CLASP1 GNB4 JAZF1 PDK1 ANO6 DRC9 DYM RIPOR2 TAOK1 MARCHF3 ATRX HIVEP2 CEP350 ZFHX3 RAD51B TNIP1 FLNA SUMF1 PCLO DGKH CMIP SUSD6 TMEM87B SUCLG2 SMYD3 CTNND1 ARFGEF3 NDRG1 KAT6B DPYD BTG1 TGFB2 N4BP2L2 PLPP1 MKLN1 WDFY3 FNBP1 ZNF407 KANSL1L TGFBR2 FMN1 SMIM14 USP37 KIF13A SLCO2B1 MXI1 SLC41A2 CEP128 MYO9A APOBR RNF144B AMPD3 AKAP13 SEC24D WFDC3 MT-CO3 PTK2 MBNL1 EPS15 DIP2B SCMH1 VPS13C FGGY CBLB CD74 CDK6 ANKRD12 NCOA3 PLOD2 CACNA1C GPCPD1 TBL1X MACROD2 ATG10 MYO1E PBRM1 WDFY4 GATAD2B USP34 NREP FOXJ3 PAN3 ROBO1 STAU2 BCAS3 METTL15 STOX2 ZEB1 HIPK3 TRIM36 PIAS2 ARHGEF12 FYN RBMS3 PIK3CA FBXO11 CAMK2D STK17B NFIX MTMR10 AGTPBP1 DMTF1 KIF16B CYRIB P4HA1 KDM4C NIPBL ENOX1 NOTCH2 PLEKHA5 PAM PGK1 CHSY1 PTPN2 MYOF BCAT1 HLA-DRB1 TRRAP MED13L PTEN FAM162A SETD5 PLOD1 DNAAF9 REV3L ZNF516 SKAP2 DENND1B ZSWIM6 LMBR1 MED13 NIBAN1 MAP3K2 ARHGAP31 CABIN1 MIF DIPK1A HOMER1 LNPK DOCK7 FGD6 RAPGEF1 ANKRD11 HERC4 DIAPH2 UVRAG RPS6KA2 SHTN1 NPEPPS RAPGEF2 EGFR TPST1 DENND1A PHC3 TBL1XR1 BNIP3L CUX1 UBR3 FARP2 AFF3 ARB2A MAML2 ENO1 RC3H1 PSTPIP2 AKT3 INSIG2 ZNF366 PTPRJ SULF2 SMURF2 ASAP1 GNAQ ACTR2 PICALM ZNF532 COP1 SPPL3 ATP11B AFF1 LIMD1

Column: EMS198548-supplement-Data_S2.xlsx-3_DEG_2D_and_3D-D9_Up_in_2D
Genes (287): CENPW STMN1 PSMB2 SEC11C S100A11 PSMA4 TYMS NIFK UBE2S GABARAPL2 NDUFS5 ATP6V0B RBX1 ENY2 COX17 PSMC5 SMIM26 ATP5MJ DUT TUBA1B ATP6V1G1 MRPL51 RPS15 CENPM DYNLT1 OSTC MYL6 SAP18 SEM1 CLTA MPC2 VAMP5 TCEAL9 NDUFB1 PHLDA2 RPS12 RAB5IF RPL26L1 UQCRH TOMM5 FTL YBX1 PSMB5 TPX2 MRPL57 RPS23 POMP UQCRB COX8A LYZ RPS10 PSMA1 UBE2A ERH UBE2C SOD1 SHCBP1 MRPL52 UBL5 OST4 SKP1 SERF2 AKR1C2 FKBP1A NDUFAF8 UQCR11 GNG5 CENPN COX7A2 C1orf54 GLRX POLR2K LSM3 CKS1B DDT FTH1 COX6B1 PSMD8 TK1 COX5B NDUFB2 RPS5 BLVRB DHFR GPX8 DYNLL1 RPS4X SLIRP MRPS18C TMA7 MICOS10 NDUFA12 SNRPE LAPTM4A LSM8 UQCRQ SNX2 CKLF PARK7 SNRPG NDUFA13 COX6A1 UQCR10 HMGN3 RPL22 ATP5PF SPCS1 TXNDC17 RBM8A ARPC1A MRPL40 NDUFA2 IFITM3 SRP19 GNG11 MRPL47 RPLP1 RPS20 C12orf75 LGALS1 SUPT4H1 ATP5IF1 DBI NDUFC2 TPRKB ELOC MRPL11 SNRPB2 MDH1 ATP5MG HMGB2 UBA52 TMEM59 SLC25A5 RPL28 LAMTOR1 ID3 PSMA7 RPL41 ATP6V1F SH3BGRL3 CYCS RPS28 COXFA4 MRPL33 TMSB4X MEA1 EIF3K RPSA TMEM106C ELOB COPS9 NME2 NDUFC1 HINT1 RER1 FST PSMC3 RPL36AL HMGN1 FAU PRELID1 HMGB1 SNRPF CHCHD2 NQO1 MRPL13 ATP5MK POLR2J BUD31 NEDD8 SKA2 CD1C MRPL20 TOMM6 ARPC1B HSBP1 RPS17 SSR4 PDCD5 TMEM258 RPS27L AAMDC NUDT1 SLPI PRDX6 PLAAT4 SUMO2 RNF181 GSTO1 DTYMK RPS13 ATP5MC1 NDUFA6 RANBP1 ATP6V0E1 PSMB3 RPL30 NDUFB4 RPS27A PSMB6 NDUFAB1 BTF3 HMGN2 MRPL22 HSPE1 RPL21 THY1 EIF6 TUBB SEC61B ATP5PO JPT1 UBB RPL39 PRR13 SAMD9L PTTG1 PSMA5 SEC61G CIAO2B TXN PRDX1 LGALS3 SCNM1 SRGN RAB32 BRK1 EEF1A1 NDUFB10 RPS15A COX6C ARHGDIB SNU13 EIF1 TMEM167A SRP14 RPA3 LSM5 PFDN2 COX7C LST1 PFDN5 MORN2 MED8 RPL12 ATP5MF TMEM14B C1QBP CCDC34 COX5A GTF2A2 GABARAP RPL14 ATOX1 KDELR2 TMSB10 ABRACL SUB1 COX7B ISG15 RNASEK SNRPB ARPC3 RBIS ATP5F1E UCHL1 PSMA2 NDUFB3 NAA38 TMEM14C ATP5MC3 EEF1B2 NACA KGD4 GNG10 CDKN3 SERP1 MYDGF POLR2L PCLAF AP2S1 GSTP1 H2AZ1 CDC20 KRT10 COA6

Column: EMS198548-supplement-Data_S2.xlsx-3_DEG_2D_and_3D-D9_Up_in_3D
Genes (397): ABCC1 PTPN12 ANKRD11 RAB20 CEP112 AFF3 FMNL2 RASAL2 HIP1 HERC1 WFDC10B TPST1 SLC30A10 LARGE1 SLC2A3 PHC3 BRAF ZNF609 PITPNC1 TEAD1 ASAP1 MEF2A ANO6 MED13L GPCPD1 ZNF407 DYRK1A WWP2 KDM7A HDAC8 IQGAP2 ADAM19 BACH1 ARHGAP31 ARID1B SPPL3 ZFAND3 KDM2A FARP2 VAC14 RBPJ ZNF292 OSBPL3 SDK1 NDRG1 AKAP13 NAV1 PPP6R3 ZSWIM6 TGFB2 RBMS3 WDFY3 LMCD1 MYO1E LIMCH1 SLAMF9 H1-3 SOS1 DAPK1 LDLRAD4 LPP HLA-DRB1 TSC22D2 SRGAP1 ERRFI1 SAMD12 TAB2 ZEB1 SMYD3 SLCO3A1 CDC42SE2 TBXAS1 LMBR1 NREP TANC2 MYOF ETV6 HS2ST1 ARB2A MYO1F MRC2 FGGY IGF2BP2 IL12B TLK1 DIS3L2 SLC25A13 KMT2E HLA-DPA1 POU2F1 ID2 EXOC6B HERC4 DENND1B BTBD9 SIK2 INPP5D MAML2 BMPR1A CSF2RA CP TRPC4AP CCND1 USP34 NCOA2 GLG1 FOXP1 CHD9 TBL1X EVI5 AUTS2 AHCYL2 MAP4K4 ANKUB1 MTHFD1L PAN3 RASA1 RNF24 ERC1 STAG1 DLG1 ASH1L TMEM131 USP25 WWOX GBF1 UBR5 SPRED1 MT-CO3 ZNF366 CST3 GNAQ DDX17 JMJD1C TRIO DIAPH2 CRYBG3 TCF12 STK3 NCKAP1 PTPRJ METTL15 GPI BIRC6 ANKIB1 EGLN3 KMT2C P2RY14 ANKRD12 KIF16B CDK6 PAK3 FLNB MT-CYB PLEKHA5 CD74 FNIP1 COP1 NSMCE2 MACROD2 NRIP1 FNBP1 LDLRAD3 ZFHX3 BCAT1 SPIDR NF1 BMPR2 EIF4G3 NRXN3 ACER3 KANSL1 RAPGEF6 MED13 CIITA DENND5A PTPRK PIBF1 MT-ND1 PAM PHF21A ERBIN MT-CO1 MT-ATP8 MT-ND2 HS6ST3 RC3H1 CAMK1D N4BP2L2 CCNY PTPRE PIK3CB FGD2 EXOC4 TET2 FTO NR6A1 CBFB SLC8A1 DIP2B FLNA DOCK10 ATAD2B KDM4C CMIP DENND1A EHMT1 PTPN2 AVL9 RAD51B FOXO3 AHI1 MT-ATP6 SRPK2 CBL PTPRM TBC1D5 AMPD3 VTI1A ITPR2 LONRF1 CTNND1 PDK1 BCAS3 STAU2 GATAD2B AFG1L MEIS2 SEMA4B ZBTB20 MYO9A DAPK2 NEDD9 FBXL17 PCCA HLA-DQB1 CCNL1 SCMH1 PATJ FAM13A JAK2 GLIS3 TRERF1 CADM1 FNDC3B WFDC3 PHKB TBL1XR1 NCOA1 INPP4A PHYKPL SLAMF8 ITPR1 BTAF1 TXNDC16 ATM UBAC2 EXT1 FBXW7 SLC60A2 DNAAF9 FOXJ3 SIK3 RABGAP1L EFNA5 JARID2 TNS3 PHLPP1 ITGAX FGD6 ANKRD17 NCOA3 FPR1 SND1 H1-4 CBFA2T2 DOCK7 SULF2 VPS13C DOCK5 QKI SNX13 DPYD SERINC5 IMMP2L TNRC6B CDK13 ULK4 PALM2AKAP2 EGLN1 RICTOR YEATS2 MACF1 RERE WDFY4 ITSN2 CPVL PRKAR2B BABAM2 CAMK2D CLYBL BNIP3 HLA-DPB1 NPEPPS HLA-DRA KDM4B MT-ND6 ATXN1 MGAT5 PREX1 PIAS2 KANSL1L ERO1A MBD5 MKLN1 HDAC9 PTK2 RAPGEF2 ARIH1 TGFBR2 SUCLG2 RNF169 PIAS1 HLA-DQA1 GBE1 ATRX ZCCHC7 PTPRG HIPK2 FBXL7 UBE3C CUX1 ARL15 FMN1 TMTC2 SLCO2B1 NFAT5 PACS1 PLPP1 TBC1D22A RAPGEF1 SMURF1 COG5 RLF RBM6 GRB10 PBRM1 EML4 SBF2 MT-ND4L RNF213 NR3C1 ST3GAL3 SMURF2 VPS13B MRTFA BNIP3L WSB1 UBE2R2 DIPK1A FER B4GALT5 FGD4 RUNX1 P4HA1 LRBA SLC2A13 ATG10 PREX2 ROBO1 MT-ND5 FCHSD2 AKT3 PLOD2 PARD3 KDM3A PRELID2 CYRIB AGAP1 MCOLN2 FAM168A PICALM ITCH NFIX UVRAG CD226 TRAPPC9 GSK3B FARS2 FUT8 MT-ND4 MT-ND3 TIAM1 SHTN1 FBXO11 MTMR10 DST
